Paper: PMC9660242
Gene lists read by software from the paper's tables and supplementary files (Rummagene). Names were converted to human gene symbols, whatever the organism studied; row order is not kept.

Column: fonc-12-1008714.nxml--Gene_Name
Caption: information and coefficient of the eight HOX genes was shown in Figure 2C and **Table 1**  Overall information of nine-HOXs constructing the prognostic modelHOXA11HOXA7HOXA9HOXB1HOXB5HOXB9HOXD8HOXD9
Genes (8): HOXA9, HOXD8, HOXB5, HOXB9, HOXA7, HOXB1, HOXA11, HOXD9
